Source: Rummagene, which extracts columns of genes from supplementary tables. Genes are given as human symbols even where the study used another organism, and not in the table's order.

Genes (63): ALDH1A2, ALS2, ARRDC3, ATP5IF1, B4GALT6, BDH2, CAND1, CCL1, CCNL1, CD247, CD44, CD74, CXCL5, DDX39B, DERL3, DUSP21, EAPP, FGD3, GDPD5, GJC2, GKAP1, HASPIN, KCTD10, KLF4, LST1, MAGI2, MAPK8, MARK4, NCAPD2, NDEL1, NDFIP1, PRKAR2B, PRPF40A, PSMC3, PSMD2, PSME1, PSMF1, PTBP1, PXN, RFC3, RPL7A, RPS3, RPS6KA2, SCN2A, SEC14L1, SHC1, SKP1, SLC2A1, SLC2A5, SMARCE1, SMURF1, SOCS2, SOX5, SPOCD1, SRRM4, TAF11, TRAF2, TULP2, UBE2B, VIP, VPS35, XPO5, ZNF106
Column: bt-30-1-98-supple2.xlsx-GO_BP-Unnamed_1200

Genes (65): B4GALT5, BBS2, BLK, CCAR1, CCDC8, CCDC88A, CCK, CCL2, CCR2, CD28, CD38, CDC5L, COL18A1, COL25A1, CX3CL1, DOCK8, EAF2, EAPP, ENTPD7, FCHSD1, GPATCH3, HECW2, HHIP, IRX3, KIF14, LBH, LDB1, MAPK11, MBD5, NOS1AP, OR52N1, PINK1, PKMYT1, PRDM6, PSMC4, PSMD10, PSME2, PTEN, PTPN1, RAB40C, RFC4, RNF185, RPL8, RPS6KA1, RPS6KA3, RPS6KB1, SBK2, SCN2B, SIPA1L2, SLC2A2, SLC3A1, SMO, SOX9, SPOP, STARD7, TAF12, TCL1B, TRAF3, TWSG1, UBE2V2, ULBP3, VAPA, WNT10A, ZAN, ZMIZ1
Column: bt-30-1-98-supple2.xlsx-GO_BP-Unnamed_1201

Genes (62): ADAMTS12, ARHGAP20, BAD, BRIP1, C1GALT1, CCL3, CCNF, CDK5R1, CHRNA10, CLTRN, COPS2, DCLRE1A, DOK4, EAF2, EIF4H, GCNT3, GJC2, GORASP1, HGS, JAM2, LRRC4B, MIB1, MYDGF, MYO1G, NKAP, NPEPPS, NUP155, OR4F29, OR5AL1, PARD6B, PICALM, PLEKHN1, PLGRKT, PRKCA, PSMC5, PSMD3, PTCH1, PTPN2, PTPN9, RFC5, RPL9, RPS6KA3, RPS6KB1, RPS9, SACK1G, SART3, SCN3A, SDC1, SDR42E1, SHOC2, SLC1A1, SLC2A3, SLC3A2, SNAP25, SOX10, SSPN, TAL1, TIMELESS, TNN, TRAF6, UCHL1, USP14
Column: bt-30-1-98-supple2.xlsx-GO_BP-Unnamed_1202

Genes (63): ACTN4, AXIN1, BAG5, BCL10, BEX1, BMERB1, BNIP3, CASP8, CASS4, CCL3L1, CD8A, CDC6, CPEB1, CPNE6, DHX33, DISP3, FGF23, IKBKE, INTS13, KIRREL3, LDB1, MAPK9, MND1, MUL1, NEMF, OR10G6, OVOL2, PAXBP1, PKN1, PREX1, PRKCB, PSMD11, PSMD4, PTAFR, PTEN, PTGIS, PTPN11, PTPN6, RFNG, RPL10, RPS15A, RPS7, SCN4A, SEC14L1, SELL, SLC1A2, SLC2A5, SLC4A1, SLK, SMYD3, SOX11, SPRY4, SRR, TBX1, TBX20, TCEAL1, TIPE2, TRPC3, TYR, UCN, USP15, USP6, WNT2
Column: bt-30-1-98-supple2.xlsx-GO_BP-Unnamed_1203

Genes (64): ADIPOQ, AIMP1, APLN, ARHGAP21, AXL, BAG4, BBS4, BEX1, CALR, CCL4, CD81, CDC27, CRIPT, CXCL12, FOXH1, FZD4, GAREM1, HDAC8, HORMAD1, KAT14, KLHL21, KMT2D, LIMD1, LRRC7, LZTR1, MAPK10, MORF4L2, MRPS22, NADK, NDNF, NTNG2, OR4F5, PAK5, PCID2, PRDM16, PSMC6, PTEN, PTH, PTPN11, PTPN14, RGN, RPL11, RPL23, RPS27A, RREB1, SCN4B, SELP, SH3GL2, SHISA7, SLC4A2, SOD1, SOX15, TBL1X, TIGAR, TMEM237, TRIM27, TSC1, UBXN11, UGT8, USP44, VPS35, VTCN1, WNT3, ZMIZ1
Column: bt-30-1-98-supple2.xlsx-GO_BP-Unnamed_1204

Genes (65): AKIRIN1, AXIN1, AXL, BAG3, BDKRB2, BMI1, BOD1, BTRC, BUB3, CALR, CCL5, CD14, CDC20, CLRN1, DNAJC7, ENAH, FNIP1, FZD8, GSDMD, HAMP, HDAC4, HDAC8, JCAD, KNL1, MAPK13, MYOCD, NECTIN4, NLGN2, OR2A4, PDSS2, PICK1, PLAA, PRDM15, PRKD1, PRTFDC1, PSMD10, PSMD12, PTGER2, PTGS2, PTPRK, RAB6C, RFPL1, RPL12, S100A6, S100A8, SAMSN1, SAPCD2, SCN3B, SCN5A, SELE, SELENOK, SHC1, SHISA9, SLC1A3, SLC5A1, SLITRK2, SORL1, SP2, TAX1BP1, TBP, TTYH1, USP3, USP42, WNK4, WNT5A
Column: bt-30-1-98-supple2.xlsx-GO_BP-Unnamed_1205

Genes (64): ADIPOQ, AICDA, AIFM1, ASH1L, ATG5, AXIN2, BAG2, BARD1, BLM, CASP1, CCDC120, CCL7, CD19, CTR9, GGTLC1, KIF14, KRIT1, LIPG, MUC5B, MYPN, NHEJ1, NMNAT1, NR1H4, OR4K1, OR51E2, PARVA, PDGFC, PELI2, POGLUT1, PRDM14, PRKCD, PRKD1, PSMD13, PSMD4, PSMD5, PTGER3, RASSF2, RGS1, RPL13, RTKN, S100A11, S100A9, SCN7A, SELL, SH3RF1, SHMT1, SINHCAF, SLAMF7, SLC1A4, SLC5A2, SOS1, SP3, SYT13, TBX5, TRERF1, UCHL1, UXT, VASP, VMP1, WNK3, WNT3A, WNT7A, ZNF322, ZNRF3
Column: bt-30-1-98-supple2.xlsx-GO_BP-Unnamed_1206

Genes (62): APH1B, ARHGAP23, ASH1L, ATG13, ATP6V1G1, AURKB, BAD, BAX, BDNF, BMP3, BRAP, C5AR1, CAMK2A, CCAR1, CCL8, CDC25A, CFB, CHPT1, CRLF2, CYP4F11, DHFR, DOCK8, FIGNL1, FOXP2, LIN28A, LYRM4, MAP2K1, MESP1, MTMR2, NAPRT, NUCKS1, OR6J1, PDSS2, PELI1, PHLDB2, PIGS, PLEKHG5, PLOD3, PPM1F, PPP1R9B, PRKCE, PRM3, PTGER4, RABEP1, RBX1, RGS2, RNASEH2C, ROCK2, RPL15, S100A13, SCN8A, SELP, SLC5A3, SLC6A1, SOX1, SP100, TBX6, TREML2, UCN, USP44, VAV2, WNT7B
Column: bt-30-1-98-supple2.xlsx-GO_BP-Unnamed_1207

Genes (62): ACTN3, ADCY10, ALS2, ARHGAP24, ARHGEF1, BLM, BMP2, CALCA, CCL11, CDC25B, CFAP44, CLOCK, DAZAP2, FOXL2, FRMD7, FZD1, FZD3, GJC2, KMT2E, LOC102724197, LPCAT1, MADCAM1, MAP2K2, MAPK12, MS4A3, MYORG, NDEL1, ORMDL1, PCGF6, PRKCQ, PSMD5, PSMD7, PSME1, PTPRC, PURA, RAB1A, RARS2, REC8, RECQL5, RGS3, RPL17, RTN4IP1, S100B, SAPCD2, SCARB2, SCN9A, SEMA3F, SHMT2, SLC1A6, SLC6A3, SORT1, SOX2, TCEA2, TMEM129, TTLL4, USH2A, USP48, VCL, VPS18, VSIR, WNK4, WNT2B
Column: bt-30-1-98-supple2.xlsx-GO_BP-Unnamed_1208

Genes (64): ACVR1, ADAMTS12, ANGPTL8, ATP8B4, BABAM2, BBS1, BRSK2, CCL13, CD22, CDC25C, CELA2A, CEP78, CLRN1, DAZ3, ELOC, EPPIN, FBXO31, FZD6, KDM3A, LBH, MAP2K3, MESP1, NDRG4, NOD2, NPEPPS, OGFRL1, ORMDL3, PAXBP1, PBLD, PDCD5, PHOX2B, PRKCA, PSMD8, PSME2, PTK2, PTPN1, PTPRCAP, PTTG1, RAB13, RGS4, RHBDD1, RHOJ, RNF130, RNF40, RPL18, RRAGC, S100A8, SCN10A, SEMA7A, SLC39A10, SLC6A4, SMURF2, SOCS5, SOX3, SOX7, SPC25, SPI1, STIM2, TSPAN31, TWIST1, VDAC3, WNK1, WNK3, WNT9B
Column: bt-30-1-98-supple2.xlsx-GO_BP-Unnamed_1209

Genes (64): ABRAXAS1, ADAMTS12, ATAD5, ATXN7, CALCB, CASP3, CCL14, CD40, CDC27, CEMIP, DAZ2, DENND1A, DEPDC1B, DPP10, FADS2, FZD9, GOPC, HAND1, HIP1R, IFIH1, KDM4A, KIDINS220, KMT2E, LINGO1, MAP2K5, NOD2, PEX19, PHLDB2, PINK1, PLXNA4, PRKCG, PRKDC, PSMD9, PTBP1, PTGIS, PTPRS, RAB29, RAC1, RB1CC1, RGS7, RPL18A, S100A9, SAMSN1, SAT1, SCNN1A, SELENOS, SLC2A1, SLC6A9, SMYD3, SNAP29, SOX4, SPSB4, SRC, SYMPK, TCF4, TNFSF4, UQCC2, VASH2, VDAC1, VEGFA, VPS4B, WDR18, WNK2, WT1
Column: bt-30-1-98-supple2.xlsx-GO_BP-Unnamed_1210

Genes (61): ATAD5, AXL, BAG4, BCL2L12, BLM, BMP6, BOK, BRCA1, CAND1, CASP4, CCL15, CCR2, CD27, CDK1, CHMP4C, CNTNAP1, CYP7B1, DGCR6, DGKI, DOK3, FOXQ1, FZD3, GAREM1, HCN3, MAP2K4, MAP2K6, MAVS, MIER1, MRPL47, NKRF, NUP107, NUP93, PEX2, PITPNM1, PRKDC, PSMD10, PTCH1, PTGS2, PTX3, PYM1, RAC2, RBX1, RGS10, RPL19, S100B, SCNN1B, SELENOS, SEMA5A, SERPINB3, SKP2, SLC2A2, SLC5A4, SLF1, SOCS3, SPRY4, TBX3, VANGL2, VDAC3, VIL1, WNT3A, XRCC2
Column: bt-30-1-98-supple2.xlsx-GO_BP-Unnamed_1211

Genes (62): ADM2, BAG3, BBS2, BMP4, BRSK2, CAMKMT, CARD9, CASP5, CCDC3, CCL16, CCL2, CD28, CD74, CDC42, CDYL, CLEC11A, DSN1, DYSF, ENC1, EZR, GGPS1, GPAM, GUCA1C, HNF1A, KIF18A, KNSTRN, LRTM1, MAN1C1, MAP2K7, MAPK1, NAV3, NKRF, NLRP12, P2RY12, PKN1, PRKCD, PRKCH, PSMD11, PTBP1, PTEN, PTPN2, PVR, RAC3, RGS12, RPL21, RPTOR, RTN4, SCNN1D, SERPINB4, SFTPA2, SLAMF1, SLC11A1, SLC25A33, SLC5A5, SOX5, SREBF1, TNMD, UBE2L6, VIP, VPS25, YY1, ZEB2
Column: bt-30-1-98-supple2.xlsx-GO_BP-Unnamed_1212

Genes (61): ACOT13, ARHGEF5, ATXN3L, CCL17, CCL3, CD36, CD80, CDY2A, CEACAM1, DAZ4, ECRG4, EIF2AK2, FNDC4, FZD4, GMFG, HNF1B, IFT20, JMJD4, LPAR2, MAGEF1, MAGI2, MAPK1, MAPK3, MKKS, NADK, NOS1AP, NR4A3, NUP155, PEX5, PRKCE, PRKCI, PSMD9, PSTPIP2, PTEN, PTH, PTK6, PTPN1, RAF1, RGS16, RPL22, RPS6KA4, SCN5A, SCO1, SESN2, SF1, SFPQ, SFRP1, SLC16A1, SLC6A1, SOX9, SREBF2, SYNDIG1, TBC1D10A, THOC1, TRIB3, TXK, VARS2, VIM, VLDLR, VMA22, WFDC1
Column: bt-30-1-98-supple2.xlsx-GO_BP-Unnamed_1213

Genes (60): ARRDC1, ATCAY, AVPI1, BEST1, BID, BMERB1, BMP3, CALCR, CCL18, CCL5, CD36, CEACAM1, DCAF1, DNAJC3, DOCK5, DOK5, DYRK3, EAF2, ECRG4, FZD7, GDF5, ITCH, LPIN3, MAPK3, MTSS2, NECTIN2, ORMDL3, PIGL, PIP5K1A, PJA2, PSMD10, PSMD12, PSTPIP1, PTGES2, PTGS2, PTPN6, RAP2A, RPL23A, SCNN1G, SEC22B, SFRP1, SLC18A2, SLC44A2, SLC50A1, SLC6A2, SOX10, SPTBN4, SRF, SRSF4, STARD13, TCF3, TMBIM1, TMEM165, TP53INP2, TXN, VLDLR, WDR35, WNK2, ZFX, ZNF516
Column: bt-30-1-98-supple2.xlsx-GO_BP-Unnamed_1214

Genes (58): ADAMTS20, ADM2, ANKRD27, CCAR2, CCL19, CCL2, CD86, CLDN1, CXCL16, DOLPP1, EDA2R, HDAC8, HDAC9, MACROH2A1, MAGED1, MAP7, MAPK7, NCOA3, NFKBIZ, NME5, NT5C1B, PCDH11Y, PGLYRP1, PIGB, PKN1, PRKCI, PRKX, PSMD11, PSMD13, PTGS2, PTH, PTK7, PTPN3, PTTG1, RAB11FIP4, RAP2B, RHOU, RPL24, SCO1, SDCBP, SEMA4A, SHANK3, SIX1, SLC18A3, SLC6A1, SLC6A3, SOX11, SRP9, SRSF5, SYVN1, TCF7L2, TELO2, TRPV1, TYRO3, UPF3B, WAS, ZC3H12A, ZNF35
Column: bt-30-1-98-supple2.xlsx-GO_BP-Unnamed_1215

Genes (59): ABHD17C, ACOD1, BAD, BRK1, CAMK1, CASP3, CASP8, CCL20, CCL21, CCL3L1, CD38, CDC6, CEP290, CORO1B, CUL4B, GLRA3, ITGB1BP1, KIF20B, LIMD1, LZTS2, MAPK8, MYDGF, MYRF, NCR1, NLRC4, NRIP1, NUP93, PGS1, PRC1, PRKCQ, PSAPL1, PSENEN, PTGS2, PTPN11, PYGO2, RARRES2, RPL26, SAV1, SCP2, SDF2, SETD1A, SFRP1, SKI, SLC22A2, SLC6A2, SLC6A4, SNX25, SOCS6, SOX15, SRSF6, SRY, TAOK1, TEX14, TRIB3, UPF3A, VARS2, WEE1, ZEB1, ZNF703
Column: bt-30-1-98-supple2.xlsx-GO_BP-Unnamed_1216

Genes (60): ACTR3B, AIM2, BAG3, BARX1, BBS4, BID, BIRC6, BRCA2, BRSK1, CACTIN, CCL2, CCL21, CCL5, CD81, CDC20, CEMIP, CUL4A, GPR157, GPR55, HDAC4, KMT2E, LDB2, MAD2L1BP, MAPK11, MICALL1, MMP20, NDRG2, NLGN2, PKN2, PLA2G6, PLEKHO2, PLGRKT, PSME1, PTHLH, PTPN13, PTPN6, RIC8A, RNF123, RPL27, SCARB1, SFRP2, SFTPD, SKIL, SLC22A4, SLC6A4, SLC6A6, SPAST, SYDE2, TCF12, TLN2, TMSB4Y, TRA2B, TRPV4, UBA52, USP9X, WFS1, WNK1, WNT1, ZBTB16, ZC3H12A
Column: bt-30-1-98-supple2.xlsx-GO_BP-Unnamed_1217

Genes (59): ACVR1B, ANGPTL8, ANTXR1, BAK1, BMP2, BMP4, CALM1, CAPN2, CCL22, CCL3, CCL8, CD33, CD47, CD99L2, CUL3, CX3CL1, ELL3, FMNL3, GAL3ST1, IFT80, KIF14, KLF4, KMT2B, KREMEN1, LGR6, MACIR, MAP2K1, MYDGF, NKD1, PCLAF, PKN1, PRKD1, PROK2, PSMD13, PSME2, PTPRC, RPL30, RRAGD, SELENOK, SFRP4, SLC6A7, SLC6A9, SLPI, SLX4, SPINT1, SSX1, STK31, TCF15, TRIP12, UBB, ULBP2, VANGL2, WIPF3, WNT3, WNT7A, XPNPEP3, ZNF106, ZNF148, ZNF254
Column: bt-30-1-98-supple2.xlsx-GO_BP-Unnamed_1218

Genes (59): AACS, AQP12B, BCL2, BIK, BMP6, CASP8, CCL11, CCL23, CCL4, CDC25B, CELSR1, CIRSR, CLEC7A, CLSPN, CPEB1, CUL2, CUL4B, ELMOD3, HDAC4, HHATL, ITM2A, JAM3, LATS1, LMO4, MAP2K2, MAPK9, MCOLN1, MVB12A, PDGFD, PKN2, PPP4R3B, PREX2, PRKCQ, PRKDC, PRLR, PSPH, PTPN11, PTPRJ, RAB1A, RPL27A, SEMA5A, SFRP5, SLC26A6, SLIT2, SMAP1, SMC1A, SNX6, SPOCK1, SPTLC2, TCF20, TM9SF4, UBC, ULBP1, WDFY1, WNK3, WNT10B, WNT5A, ZFP36L1, ZP2
Column: bt-30-1-98-supple2.xlsx-GO_BP-Unnamed_1219

Genes (61): ADAM12, APOM, BAD, BARD1, BARX1, BMP5, CALM2, CASP9, CCL14, CCL24, CCL5, CHID1, CLEC7A, CUL1, CXCL12, DNAJC5, DOCK7, FERMT3, FEZ2, HAMP, IL27RA, JADE3, JCAD, KDM5D, MACROH2A1, MAP2K3, MAP4K2, MLIP, MPDU1, NUP210L, OXSR1, PIEZO1, PLA2G2F, PRKCZ, PRKD1, PRNP, PSPH, PTAFR, PTH2R, PTK2, RAB1A, RDX, ROBO1, RPL23, RPL28, SEL1L, SKP2, SLC6A8, SLC8A2, SOX17, SPIRE2, SPP1, STAT1, TBCK, TCF21, TMEM67, UBE2D1, WNT7A, ZIC2, ZNRF3, ZP3
Column: bt-30-1-98-supple2.xlsx-GO_BP-Unnamed_1220

Genes (61): AMIGO1, ARHGAP18, ASH1L, ATG5, CA6, CALM3, CCL19, CCL25, CCL8, CNOT6, CUL4A, DDHD1, DDR1, DHFR, FEZ1, FGF19, G6PC2, GPHRA, HEG1, INA, ITCH, KNDC1, KRT75, MAP2K1, MAP2K5, MAPK1, MLX, NCF1, NLRC5, NR1D1, NUP58, NXN, PDCD1LG2, PRKDC, PSPN, PTAFR, PTGER4, PTGES, PTPRR, RAB27A, RAB2A, RASSF2, RET, RP2, RPL29, SEMG1, SHC1, SLC2A1, SLC8A3, SNAP25, SPTA1, STARD13, STAT3, TBC1D3F, TP53AIP1, TSHZ3, UBE2D2, UBE4A, USP38, USP9Y, WNT7B
Column: bt-30-1-98-supple2.xlsx-GO_BP-Unnamed_1221

Genes (61): ARHGEF10, ARID1A, BAX, BMP6, CCL19, CCL23, CD276, CD36, CLOCK, CLTRN, CSDE1, FIGNL1, GPRASP3, GREM2, HMHB1, IL33, KIDINS220, LONP1, MACROH2A1, MAD1L1, MAP2K2, MAP2K6, MAPK1, MAPK3, MCM8, MTA3, PARD3, PLAA, PRCD, PRKCQ, PRSS22, PTEN, PTGIS, PTK2, RAB3A, RAC1, RFX3, RGPD5, RPA2, RPL31, SH3RF1, SHH, SHMT1, SLA2, SLC12A4, SLC2A4, SLC6A9, SMC3, SNCA, SPOCK2, SPTAN1, STAT6, TAS1R2, TEAD1, TNFSF15, TSC22D2, UBE2D3, UNK, USP32, XCL1, XK
Column: bt-30-1-98-supple2.xlsx-GO_BP-Unnamed_1222

Genes (61): ACTB, ADGRB1, AMIGO1, AXIN1, BCR, BMP4, BMP7, CACNA1D, CARD19, CBFA2T2, CCL21, CCL24, CD27, CTR9, CUL3, CX3CL1, DEFB103B, DIXDC1, FBXO44, FZD5, HEG1, HHIP, HMCN1, HMGA2, LNX1, MAP2K3, MAP2K7, MAPK3, MPIG6B, NEURL1, NMRAL1, NR1D1, NUCKS1, NUP58, PDGFC, PERP, PROX1, PSMD6, PTGDR, PTN, PTPN14, RAB3B, RAD1, RAF1, RBM15, RPL32, SCAMP1, SLC16A1, SLC6A11, SNCG, SOX13, SPTB, STARD9, TAS1R1, TBX18, TEAD4, TRAF7, UBE2G2, WDR18, YWHAE, ZFP36L2
Column: bt-30-1-98-supple2.xlsx-GO_BP-Unnamed_1223

Genes (62): ALS2, ALX1, ATP5IF1, BCAP29, BID, CACNA1F, CAD, CDK1, COL23A1, CREB3L1, CUL2, CXCL11, DNAJC3, FZD1, GARNL3, GMFG, HECW2, IL36G, ISY1, MAP2K5, MAP2K6, MAVS, MESP1, MIF4GD, MMP27, MRTFB, NEXN, NFE2L3, OR5AC2, P2RY12, PERP, PIP5K1A, PLAA, POM121, PPM1F, PRDX6, PRR7, PTGDS, PTK2, PTPRC, RAB4A, RAG1, RGS18, RHOU, RIC8A, RPL11, RPL34, SDC4, SHMT2, SLC11A1, SLC18A2, SLC5A5, SLC6A12, SOD1, SPSB2, SPTBN1, SSH2, SUPT4H1, TEAD3, UBE2N, VPS25, YWHAG
Column: bt-30-1-98-supple2.xlsx-GO_BP-Unnamed_1224

Genes (58): AICDA, AKT1S1, ARHGAP22, ARHGAP29, ARNT2, ATP5IF1, BMP8B, CACNB2, CAMKK1, CASP3, CUL1, CXCL11, EMILIN2, GOLPH3, KIDINS220, MAP2K7, MAPK7, MELK, MIIP, MYADM, NCOR1, NDFIP1, NLN, OGT, OR11H1, PDE4DIP, PITPNM1, PRKCZ, PRL, PTGS2, PTK2, PTPN1, PTPRJ, RAB3D, RAB5A, RAG2, RELN, RGN, RPL35A, RPLP1, RPTOR, SCARF1, SDCBP, SEMG2, SGTA, SLC18A3, SLC6A1, SLC6A13, SMYD3, SOX4, SPTBN2, SUPT5H, TEF, UBE2V1, WDR77, WNT5B, XCL1, YWHAH
Column: bt-30-1-98-supple2.xlsx-GO_BP-Unnamed_1225

Genes (58): ADGRB1, ARHGAP12, AZU1, BAG6, BARD1, BIN3, BLM, BMP15, BMPR1A, BTG2, CALR, CAMK4, CASTOR1, CD40, CDC25A, CEP135, CFAP410, CNOT6, CX3CL1, CXCL5, DCUN1D5, DNAJC3, IL22RA1, KIDINS220, MAGEF1, MAPK8, MIER1, MOSPD1, MRS2, NAPSA, NCOR1, NCOR2, NMI, P2RY12, PARD6G, PRLR, PTK6, RASAL1, RASAL3, ROBO1, RPL37, RPS2, RUNX2, SELENOK, SESN2, SETDB1, SH2D4A, SH3GL2, SLC22A2, SLC7A1, SOX11, SPARCL1, SRC, SUV39H1, TERT, TMSB10, UBE2V2, USP30
Column: bt-30-1-98-supple2.xlsx-GO_BP-Unnamed_1226

Genes (60): AARS2, ADGRB1, ADGRV1, APOBEC3B, BMPR2, CACNB3, CASP4, CBFA2T2, CXCL12, DCSTAMP, DDR1, DHFR, DUSP21, GPR68, HACE1, IL21, KDM4A, KLF7, KLHL22, MAVS, MOAP1, MORF4L2, MYDGF, MYOM2, NCK2, NCOR2, OR2H2, OXSR1, PARD6B, POM121, PPP1R14A, PRKG1, PRL, PRNP, PSAP, PTPN2, PTX3, RAB6A, RIPPLY1, RNF20, ROCK1, RPL37A, RPS3, RRAGD, SCARB1, SHH, SKOR2, SKP1, SLC7A2, SNAI2, SPARC, SRF, STK24, SUMO1, TAOK1, TBXT, TFAM, USP46, VSIR, XCL1
Column: bt-30-1-98-supple2.xlsx-GO_BP-Unnamed_1227

Genes (61): ABCG1, AIM2, BAX, BCR, BMP5, BRAF, CARD18, CASP10, CHP2, CROCC, CX3CL1, DCSTAMP, DLG5, DNALI1, DYRK3, FBH1, FNIP1, FOXL2, HECW2, HGS, KCNAB1, KCTD16, KLF11, KLHL42, LPIN3, MAPK9, MOSPD1, MYLK3, MYOZ1, NOX5, NUP153, OR4K15, PRDX6, PROP1, PSEN1, PSMF1, PTGIS, PTK6, PTPN6, RAB13, RCC2, RPL38, RPS27A, RUNX1, SEMA6A, SLC8A2, SMARCA4, SMURF2, SNAI2, SNX25, SRPX, SUPT7L, TAF1, TFAP2A, THADA, TINAGL1, TMBIM1, TMX4, TXNDC5, UCN, WNK1
Column: bt-30-1-98-supple2.xlsx-GO_BP-Unnamed_1228

Genes (59): APOLD1, ARHGEF2, BAK1, BCCIP, BMP4, CAPRIN2, CASP6, CD40LG, COA8, CTDP1, CTR9, ESPL1, GORAB, IFIH1, KIF2B, KIRREL2, LRP8, LRRC8A, LZTS2, MAP2K5, MAP4K4, MAPK1, NOD2, NPEPPS, OR8J3, OXSR1, PCIF1, PIEZO2, PLCH2, PROX1, PTH, PTK6, PTK7, RAB27A, RARRES2, RBX1, RHOU, RND2, RNF20, RPL39, RSU1, SDC4, SIAH1, SIPA1, SLC6A4, SLC7A4, SMARCB1, SPP2, SRY, SUPT5H, TAF7, TAOK1, TFAP2B, TFEB, TRPM8, TWF1, UFD1, UNC5C, ZNRF1
Column: bt-30-1-98-supple2.xlsx-GO_BP-Unnamed_1229

Genes (61): AACS, ABHD13, ANXA9, ARFGAP2, ARRDC3, AS3MT, AZGP1, BMP5, BRIP1, BTG2, CAPRIN2, CCAR2, CD44, CFC1B, CLSPN, EIF2AK3, ERAP2, KLF5, LRRC7, MAP2K4, MAP2K6, MAPK3, MCUR1, METTL3, MIB1, MICAL3, MOB2, MVP, NLRP12, NOG, OR8J2, PPM1F, PPP1R9B, PREX1, PROP1, PSKH1, RAB27B, RB1, RGL2, RPL41, RPS6KB1, RUBCN, RUNX3, RYR2, SCGB1A1, SDCBP, SELENOK, SIAH2, SIX1, SLC12A6, SLC8A1, SNX27, SOCS5, SPAG16, SPP1, STAR, SUPT6H, SYVN1, TFAP2C, VPS4B, ZW10
Column: bt-30-1-98-supple2.xlsx-GO_BP-Unnamed_1230

Genes (60): ACE2, ALMS1, ANTXR1, ARHGEF6, AZU1, BAG5, BDNF, BMP6, CALCA, CARD9, CASP7, CASP8AP2, CD47, CEP126, CRLF1, CRTC3, CXCL12, DDRGK1, DYRK2, ECSCR, FBXL20, FNIP2, GDPD5, IL33R, LPIN2, MAP2K7, MAP4K2, MAPK7, NCOA1, NLGN2, NR1H2, NR1H4, PHF14, PRDM15, PROX1, PSMA1, PTGS1, PTK7, PTPN11, RAB3A, RAB5C, RASAL1, RPL36A, RPS19, SEC14L1, SFTPA1, SLC26A6, SLC8A3, SPATA22, SPTAN1, STAT3, SUPV3L1, TAL1, TFAP4, TMEM108, TPGS1, TRPV5, TSPAN14, USP6NL, WDR48
Column: bt-30-1-98-supple2.xlsx-GO_BP-Unnamed_1231

Genes (61): ADIPOR2, ANO3, ARHGEF2, AURKA, BAG2, BDKRB1, BOLL, BPI, CASQ2, CCL28, CD53, DEPTOR, DISP3, DOCK8, ECSCR, EIF2AK2, FBXO38, FNIP2, GALNT16, H3C13, KDM4A, LYNX1, METTL3, NCK2, NSMAF, NUMB, NUP153, OR13A1, OSGEPL1, PDGFC, PINK1, PRDM1, PSEN1, PSMA2, PSRC1, PTGS2, PTPRC, RAB3B, RAC1, RAC2, RASAL2, RPLP0, S100A1, S1PR2, SDC3, SEMA3E, SEMA6A, SIGIRR, SLA2, SLAIN2, SLC8A1, SLC9A1, SUV39H1, TBL1X, TFCP2, TSPYL2, TUBA1A, UBL7, USF1, USP28, ZMYM4
Column: bt-30-1-98-supple2.xlsx-GO_BP-Unnamed_1232

Genes (60): ACVR2B, AZU1, CAMP, CARD11, CASP9, CDKL5, CUL3, CXCR4, CYP26B1, DCAF1, DNAJC3, DPEP2, EIF5A2, FNDC4, HHATL, HRH4, IFNK, IRS2, ISG15, JCAD, LRRC7, MAP2K1, MARVELD3, NDEL1, NR2F1, OR52P1, OR5H6, PROK1, PTHLH, PTPRJ, RAB4A, RAC2, RAD21, RAE1, RBM26, ROCK2, RPLP1, RRAS, S100A8, SART3, SEC22B, SEMG1, SET, SLC1A2, SLC7A2, SLC8A3, SLC9A2, SMO, SMPD1, SPTBN1, TBX2, TGS1, TNN, TUT7, TWF1, USP1, USP29, USP45, VPS18, ZMYM3
Column: bt-30-1-98-supple2.xlsx-GO_BP-Unnamed_1233

Genes (60): ADGRB2, AKAP17A, BARHL1, BAX, BECN1, CAMK2B, CAMSAP3, CD58, CDH23, CNOT6, CYP26B1, DPEP3, ENC1, ERO1B, HDAC9, JAGN1, KLF4, KNTC1, LTBP4, MAP2K3, MAP3K21, MEGF11, NOG, NR1D1, NR2F2, OFD1, OR51G2, OR52E1, PBLD, PSMA3, PSMF1, PTH1R, RAB5A, RAC3, RALB, RPLP2, RREB1, RUBCN, S100A9, SEMA3B, SEMA6A, SFPQ, SH3RF1, SLC11A1, SLC2A1, SLC9A1, SLC9A3, SNAP25, SRC, STK11, SUMO2, TARBP1, TBX6, TEX11, TOP6BL, TRPV4, USP37, VAV1, ZMYM6, ZNF335
Column: bt-30-1-98-supple2.xlsx-GO_BP-Unnamed_1234

Genes (59): AIDA, AURKB, BCL2, BEND3, BLMH, BMP7, BMX, CALB1, CAPN1, CBLN1, CCP110, CD81, CHP2, CLOCK, FANCM, JCAD, LBH, LIN28A, MANF, MAP2K5, MEGF10, NECTIN2, NLN, OR51E2, PRLR, PSEN1, PSMA4, PTER, PTN, RAD9A, RAN, RIMKLB, RPS2, S100A10, S100A2, SAMSN1, SCARB2, SFRP1, SLC25A33, SLC28A3, SLC2A4, SLC9A5, SLX4, SMARCAD1, SNCA, SNCB, SOCS5, SRI, STRN, TARBP2, TBX15, TFDP1, TWF1, UBE2L6, VEGFA, YBX3, ZGPAT, ZNF503, ZNF536
Column: bt-30-1-98-supple2.xlsx-GO_BP-Unnamed_1235

Genes (59): AARS2, ALS2, APOBEC3B, BLM, BMP8B, CAPN3, CASR, CD59, CHMP4C, COPS3, DMRTA2, DNAJC1, E2F8, EIF5A2, GLIS2, HDAC4, IP6K1, ISLR2, KLHL22, MEIS3, METRN, NIBAN2, NR0B2, OR4P4, OR5H2, POLR3D, PREX1, PRKX, PRNP, PSMA5, PTPN3, RAB27A, RAD17, RANBP2, REL, RIMKLB, RPS3, RPS6KA5, RRAGD, S100A12, S100A7, SETD1A, SF3A2, SFRP2, SLC10A1, SLC2A5, SNCA, SNX16, SNX3, SOAT1, SREBF1, STX3, STXBP5L, TARS1, TBX3, TFDP2, TGM5, VIL1, ZC3H8
Column: bt-30-1-98-supple2.xlsx-GO_BP-Unnamed_1236

Genes (61): AARS2, BAG4, BARHL1, BCLAF1, CCDC28B, CD63, CER1, DHX33, DNAH7, ENTPD4, EPX, EZR, FANCM, FYRD1, HNF1B, IFT140, ISLR2, ITGB1BP1, KIRREL3, LRRN1, MKKS, NADK, NFKBID, NKD1, NOD2, OR4C15, OR4K5, OSBPL2, PBLD, PDP2, PROC, PSMA6, PTPN6, RAB11A, RAB27B, RAF1, RANGAP1, RASAL3, RELA, RGL2, RPS3A, S100A8, SAA1, SFRP1, SFRP4, SLC10A2, SLC34A1, SLC39A8, SLX4, SNCA, SNCG, SOD1, SPECC1, SPTBN4, SRP14, STXBP1, TCEA1, TFE3, TTBK1, TWNK, VASH2
Column: bt-30-1-98-supple2.xlsx-GO_BP-Unnamed_1237

Genes (57): AFAP1L2, ANKRA2, BLM, BMAL2, BMPR1A, BRAF, BSG, CARNS1, CASQ2, CD40, CD44, CD68, CD9, CELF4, CILP, CPLANE2, DISP3, DYSF, GDF5, KMT2B, MAP2K4, MAPK12, MARK4, NAPA, NKD2, NTNG2, OR2H2, PDLIM7, PLPPR4, POLE4, PPM1D, PRODH, PSMA7, PSPN, PTN, PTPN1, RAB3B, RAB5C, RAP1A, RELB, RPS4X, S100A9, SCX, SFRP2, SH3RF1, SIX3, SLC11A1, SLC5A5, SLIT2, SOD1, SOX2, STRA6, TCF3, TFR2, TLE6, VTN, ZEB2
Column: bt-30-1-98-supple2.xlsx-GO_BP-Unnamed_1238

Genes (58): ABCC8, ATAD1, ATG13, BMPR1B, BRINP2, CARD9, CASR, CATSPERB, CD44, CTNNBL1, CYTH2, ENY2, EOMES, EPB41L5, GALR2, GPAM, GPR37L1, HELZ2, LHX2, LPGAT1, LST1, MAP4K2, MASTL, MUC13, NCOA3, OR4A5, OR51G1, PDP2, PSMB1, PSRC1, PTN, PTPN11, PTPN2, PUM1, RAC1, RAP1B, RAP2A, RHBDF1, RNF14, RNF20, RPS4Y1, S100A12, SERPINB3, SFRP4, SKI, SLC12A1, SLC6A1, SLITRK2, SMARCAD1, SOS1, SOX4, SRSF6, SSTR4, TGFB1, TNMD, TRIM27, WAS, ZBTB24
Column: bt-30-1-98-supple2.xlsx-GO_BP-Unnamed_1239

Genes (58): ABCG8, ADGRG1, BAK1, BAX, BCL3, BOK, CAPN2, CARNS1, CASTOR1, CCL1, CD74, CFAP69, CNOT12, COP1, CRLF2, DLGAP5, FGF19, FZD6, GDA, GPAM, GPR65, HAUS3, HS1BP3, IQGAP1, ITGB1BP1, KLF11, LHX9, MEIS3, MYPN, NHERF1, OR11H2, OR4A16, PPP4R4, PROP1, RAC1, RAC2, RAP1GAP, RAPSN, RGS5, RPS5, S100P, SET, SKIL, SLC12A2, SLIT3, SOX9, SSTR5, SUCNR1, TCF7, TCIM, TGFB1I1, TNRC6C, TRIM66, VAMP7, VPS9D1, WFS1, ZFYVE19, ZSWIM5
Column: bt-30-1-98-supple2.xlsx-GO_BP-Unnamed_1240

Genes (60): ADIPOQ, B2M, BMP2, BMPR2, CAPN3, CCDC62, CCL2, DHX33, DRC1, EPB41L5, EPS8L3, FAM3A, FZD7, GGNBP2, GPR55, LGMN, LOXL3, MAEL, METTL14, NR1H4, NRP2, NSD2, OR4A15, OR51B4, ORAI1, PIAS1, PIRT, POLD4, PPP1R15B, PROS1, PSMB2, PTBP2, RAC2, RALA, RAP2A, RB1, RDH14, RGMA, RIN1, RNF40, RNF7, RPS6, SAA1, SETDB1, SFRP1, SHTN1, SLC12A3, SLC6A3, SOX10, SOX11, SOX9, SPINK9, SPTBN4, STAT5A, SYN1, TCF7L2, TGFB2, TMEM63A, VSIR, ZMAT3
Column: bt-30-1-98-supple2.xlsx-GO_BP-Unnamed_1241

Genes (57): AJUBA, ATXN7L3, AXIN2, AZU1, BEND3, BEX4, BMAL2, CACNG8, CCAR2, CCL3, CD81, CPNE5, CUL7, FOXL2, FOXP2, FZD8, HHIP, ISG15, JPH1, MLST8, NDRG4, NFKBID, NOD2, NR1D2, NRP1, OR10W1, OR51B2, PGA3, PPP1R9B, PRPF18, PSMB3, PTPRC, RAD9A, RALB, RASA1, RGS5, RGS6, RITA1, RNASE2, RPS7, S1PR2, SAA2, SLC12A4, SLC6A4, SNAI2, SOX11, SPAG16, SPEF2, SPI1, STAT5B, SYT1, TGFB3, WNT1, ZBTB5, ZEB1, ZFYVE28, ZSWIM6
Column: bt-30-1-98-supple2.xlsx-GO_BP-Unnamed_1242

Genes (57): ACVR2B, ACVRL1, ADGRB3, ADGRE5, ADTRP, ARHGEF10, CACNG7, CAV1, CCL3L1, CGNL1, DHX33, DIABLO, ENY2, EOMES, FOXL2, FZD9, GCFC2, GPAM, LRRC4C, LSM10, MAP4K3, MGARP, NCF1, OR4C5, PDF, PGA4, PINK1, PRDM11, PROX1, PTPN11, PTS, PWP2, RAF1, RAN, RASA2, RNASE3, RPS8, SAA4, SFRP2, SGK1, SLAMF8, SLC13A1, SMARCA4, SOCS5, SPN, STATH, SYCE3, SYNGAP1, SYT4, TGFBR1, TMEM231, TRIB3, TRIP10, UBXN8, USP3, WNT5A, ZEB2
Column: bt-30-1-98-supple2.xlsx-GO_BP-Unnamed_1243

Genes (58): AACS, ARHGAP12, ASAH2, ATAT1, BMP6, C2CD5, CASP3, CCL4, CCNB1IP1, CD83, FNIP1, FZD1, GBA2, HAVCR2, IL36G, IRS4, KHSRP, LHX9, MLEC, MMP25, MUL1, NR1I3, NSD1, ODAD1, OR2AE1, P3H1, PKP4, PLA2G2F, PPP1R15B, PSMB4, PSMC2, PTPN6, PURA, PXN, RANGAP1, RAP1A, RASGRF1, RNASE6, RPS9, SAXO6, SDC3, SERPINB3, SLAMF1, SLC14A1, SOCS2, SPP1, SPTA1, SPTBN4, SRC, STC1, SUDS3, TAL1, TCF21, THRA, TNRC6C, UBASH3B, UBL5, WNT7A
Column: bt-30-1-98-supple2.xlsx-GO_BP-Unnamed_1244

Genes (57): AJUBA, AKTIP, BAK1, BCL2, BCL6, BDH2, BPI, BRCA1, BRINP2, CAV3, CCL5, CDA, CEACAM1, CEP97, CFLAR, CNTN2, FERMT3, FZD4, GRHL2, HAUS8, IL21, KLF4, KLHL25, LHX5, MASTL, NR1H4, OGT, OR4F16, OR52N1, P2RY12, PAK6, PEX5, PPM1F, PSEN1, PSMC3, PTPN2, PTPRC, PYCR1, RAP1A, RASGRF2, RGMA, RPS10, RTN4R, SETDB1, SGK1, SHTN1, SLC15A1, SLC7A10, SLC8A1, SMARCC1, SRC, STK10, THRB, TJP2, UBASH3B, VPS72, WNT7B
Column: bt-30-1-98-supple2.xlsx-GO_BP-Unnamed_1245

Genes (57): AJUBA, ALDH18A1, ATXN7L3, BMP4, CBFA2T3, CCAR2, CCL1, CCL7, CCNI2, CER1, CILP, CPNE5, CRISPLD2, CYP7B1, DDRGK1, FCHSD2, FZD9, IFT56, IST1, ITSN1, KLF10, LGMN, MARF1, MLX, NLRC4, NMUR2, NR1D2, OR5AL1, PPFIBP1, PROM1, PSEN2, PSMB5, PSMC4, PTPN11, PTPRK, RAP1B, RBBP4, RDX, RNASEL, RPS11, SFRP1, SLC13A3, SLC15A2, SLC8A3, SRC, SRD5A2, SREBF1, STX1A, SUDS3, TAOK2, TBCD, TCTN1, TRIB3, TUBGCP6, UBE3C, XBP1, YBX3
Column: bt-30-1-98-supple2.xlsx-GO_BP-Unnamed_1246

Genes (55): ADGRB3, ADTRP, AJUBA, ALKBH1, APOBEC3G, BARD1, BRAF, CARD18, CASP8AP2, CCDC3, CCL2, CCL8, CCNB3, DEPDC5, EDEM1, ELMO1, ENOPH1, ENY2, G6PC2, GREB1L, HAMP, HAND1, ITCH, ITSN1, LTB4R2, NDNF, NKX2-1, OR10G6, PMEPA1, PRAMEF33, PRDM11, PSMC5, PTPN11, RANBP3, RAPSN, RASL11B, RBBP7, RNASET2, RPS12, SCG5, SFRP2, SHANK3, SLC16A1, SLC30A5, SLC9A1, SLIT2, SRI, STX3, TBX6, TLK1, TRAPPC1, TRIM39, UPF1, WNK2, XDH
Column: bt-30-1-98-supple2.xlsx-GO_BP-Unnamed_1247

Genes (57): AGBL5, ARHGAP19, BARHL1, BAX, BCL2L1, BMP7, CASTOR1, CBL, CCK, CCL11, CCL3, CNOT12, CYP4F11, DAZ3, FAT4, GAB2, HERPUD1, HMHB1, IGSF21, KLHL22, LHX2, LY6G5B, MAD1L1, NTN1, OR4F5, OR6N2, PCTP, PRSS3, PSMB6, PSMC2, PTPN2, RAP2C, RAPGEF2, RASGRF1, RBBP8, RGS8, RMI1, RPS13, SFRP4, SGTA, SHC1, SLC12A9, SLC16A2, SLC26A6, SREBF1, SSTR4, STX4, TBC1D4, TBCK, TCF4, TDG, TLR2, TMEM108, USP17L4, XRCC1, YPEL3, ZFP36L1
Column: bt-30-1-98-supple2.xlsx-GO_BP-Unnamed_1248

Genes (57): ABCE1, ABHD17C, ACE2, ACTB, AKIRIN1, ATAD3B, BECN1, CACNG8, CAPZA3, CCDC47, CCL13, CCL28, CCL3L1, CDK5R1, CEP295, DAZ2, DUSP22, FBH1, FMN2, FOXQ1, FRMD5, ITCH, MYOCD, NKD1, OR2A4, OR6K2, PANK2, PKP4, PLEKHA1, PRAMEF19, PRUNE1, PSMC3, PSMD6, PTPN13, PTPRC, PTS, RAD1, RHOBTB1, RPS14, SBK2, SEMA4G, SFRP5, SKOR2, SLC11A1, SLC17A1, SNCA, SRF, ST18, STAT1, STAT3, STXBP1, TCF3, TLR3, TMBIM6, TPSB2, USP34, XRCC5
Column: bt-30-1-98-supple2.xlsx-GO_BP-Unnamed_1249

Genes (57): ABCD3, ACKR3, ACP4, ALDH1A2, ARHGAP18, BBS4, BMP5, BRAF, CACNG7, CACNG8, CCL14, CCL4, CD81, CTDSP1, DYNC2H1, HAND2, HERPUD1, HRH4, HYAL2, IKBKG, MIXL1, MUS81, NKD2, OR2T7, OR4K1, OSTC, PIAS1, PIK3R3, PINK1, PLA2G10, PPFIA2, PRAMEF20, PROK2, PSMB7, PSMC4, PTPRC, PTPRD, RELN, RIT2, RPS15, SCX, SHMT2, SLC34A1, SMG7, SNRPN, SPHK2, STAT3, STAT5B, STXBP2, TBX20, TERF1, TLR4, TRIB3, TRIL, USP17L4, YWHAE, ZEB1
Column: bt-30-1-98-supple2.xlsx-GO_BP-Unnamed_1250

Genes (54): ABCD4, ADIPOQ, BCL3, CACNG7, CCKAR, CCL15, CCL5, CD34, CDA, CDC14B, CDC23, CFAP43, DGKZ, ITGA8, KCTD17, LGALS14, MAGT1, MAPKAPK5, NEK4, NHERF1, NR2E1, OR2L5, OR6J1, PLA2G10, PPFIA1, PRTN3, PSMB8, PSMC5, PSMC6, PTPN6, PTPRJ, PTTG1IP, RHOU, RORA, RPS15A, SELENOK, SLC17A7, SLC18A1, SLC1A1, SLC6A3, SLIT3, SMYD3, SOD1, SRSF6, SST, STAT5B, STXBP3, TCF12, TERF2, TRPV4, USP17L3, USP6NL, WDR1, WIZ
Column: bt-30-1-98-supple2.xlsx-GO_BP-Unnamed_1251

Genes (56): ACVRL1, ADGRV1, AZU1, BACH1, BAX, BBS10, BCL2, BCR, BMP7, BRINP2, BST1, CACNG6, CALCA, CAMK1, CASP8, CCL16, CCL7, CDC14A, CDC6, DAZ3, DOCK4, DYNLT1, FAM20C, FBRS, GAREM1, KIF3B, LDB1, LGR6, LHX3, MID1IP1, MVP, OR2G3, PAQR8, PEX2, PKP4, PLSCR3, PNPT1, PTPRR, RELL1, RNF144A, ROCK2, RPRD1B, RPS16, SCRT2, SHC1, SLC18A2, SLC1A2, SLPI, SORD, SPINK8, SSTR3, STAT6, STK3, TCIM, TFAP2A, TNF
Column: bt-30-1-98-supple2.xlsx-GO_BP-Unnamed_1252

Genes (58): ABCC8, ANKRD27, ARHGAP12, BAX, BBS10, BBS2, BBS4, BCAT1, CAV1, CCL17, CCL8, CDC20, CDC42, CDK10, CHRNA10, CNTNAP1, CTSF, DAZ2, DEFB135, ELL3, EXOC4, FBXW4, FZD3, HDAC9, LY6G6D, MEIS3, MICAL1, MICALL1, NAT14, NPS, NTN1, ONECUT2, OR2G2, PRAM1, PSEN1, PSMB9, PTPN9, PYCR1, RDX, RNF40, RPS17, SHH, SLC18A3, SLC1A3, SLIT3, SNAI2, SOS1, SOX17, SSTR5, STK4, SYDE1, TEAD3, TFAP2B, TNFRSF1A, UBL5, ZFP36L2, ZP3, ZPR1
Column: bt-30-1-98-supple2.xlsx-GO_BP-Unnamed_1253

Genes (56): ALDH18A1, ANAPC1, ARHGAP32, ARHGAP44, AURKA, CASP8, CAV2, CCL11, CCL18, CEP85, CTDSP1, DEFB136, HES4, ITGA10, KEAP1, MAP3K12, MAP4K4, MICALL2, MTMR2, MYH14, NCOA4, OR2C3, OVOL2, PAK6, PNPLA2, PRDM11, PSMF1, QDPR, RAB1A, RBP4, REL, REXO4, RGS8, RP1L1, RPS18, SFTPD, SIAH1, SLA2, SLC19A1, SLC4A3, SMARCA4, SNAI2, SNX3, SOX5, SPCS3, STAR, STK10, SUCNR1, SURF4, TBX20, TERT, TFAP2C, THOC1, TNNI2, TRPV4, WIZ
Column: bt-30-1-98-supple2.xlsx-GO_BP-Unnamed_1254

Genes (57): ABCE1, ACAP1, BBS4, BCAT2, BCL2, BCL2A1, BST2, CACTIN, CAV3, CCL13, CCL19, CDK13, CFAP69, CLMN, CPNE1, CRIPT, CUL7, DAZ4, DEFB134, DEPTOR, DUSP22, EIF2AK3, ENOPH1, GPR63, HAMP, HVCN1, ITGA8, LGR5, LMO4, NR2F1, PABPC1L, PAN2, PSG1, PSMB10, PSMC6, RABGGTA, RBM4, RIPK1, RPS19, RRAGD, SGK1, SHH, SIAH2, SLC1A4, SLC20A1, SLITRK6, SMARCA4, SMARCB1, SOX9, STAT3, STK10, STK11, TBX4, TFAP4, TOP2A, TRPC7, ZYX
Column: bt-30-1-98-supple2.xlsx-GO_BP-Unnamed_1255

Genes (57): AACS, ATP13A1, BACH1, BCAT1, CAMK2A, CCL14, CCL20, CNTNAP4, CPLX3, DOCK7, FBXO31, FOSL1, HERC1, HOMER3, LRP8, MFF, MFN2, MICAL1, MINDY4B, MYOZ1, NCK2, NMNAT1, NR2F1, NR2F2, PHACTR2, PHACTR4, PIAS1, PICK1, PRODH2, PSG2, PSMC1, PSMD9, RAC1, RARA, RASSF10, REL, RELA, RGP1, ROCK1, RPL30, RPS20, RUNX2, SELENOK, SETD3, SLC1A5, SLC20A2, SLC46A2, SLC4A7, SOX10, SSNA1, STAU1, STK11, STX4, TNFSF13, TP53, UBA5, VAMP1
Column: bt-30-1-98-supple2.xlsx-GO_BP-Unnamed_1256

Genes (57): ACKR3, AP3B1, BARHL1, CAV1, CCL15, CCL21, CCNI2, CDK1, CYSTM1, DEPTOR, DLK2, HOMER2, IL1R2, LAMTOR3, MAGED1, MAPKAPK5, MID1IP1, NAT14, NR2F2, OR5V1, P2RY12, PHOX2B, PRDM11, PRSS56, PTPRC, RAC3, RAD9A, RAG1, RARS1, RBP4, RELA, REN, RGS20, ROCK2, RPGR, RPL39, RPS21, RTN4, SALL4, SLC1A6, SLC25A1, SMARCC1, SNX6, SOX11, STARD8, STK3, STXBP1, SYT3, TGFB1, TNFSF12, TP53BP1, TSGA10, TTC21B, TUSC3, VAMP2, WDR1, XCL2
Column: bt-30-1-98-supple2.xlsx-GO_BP-Unnamed_1257

Genes (53): ADAM9, AIDA, ALOXE3, CARD11, CAV1, CCL16, CCL22, CDC14B, CDC25C, DYNLL1, FZD5, HAND2, JHY, JPH2, KMT2D, LRIG2, MACROH2A1, NMNAT1, NPFF, OR2B2, PDZD7, PRAMEF33, PSMC2, PSMG2, PTPRD, RAB29, RAD17, RAD23B, RAG2, RASL11B, RCVRN, RET, REXO4, RPA1, RPS23, RPS6KA3, SLAMF8, SLC1A7, SLCO2A1, SMARCD1, SP1, STK16, STK4, STXBP2, SYK, TBC1D5, TFDP2, TGFB2, TMEM79, TMPRSS3, TP73, VAMP7, ZMIZ1
Column: bt-30-1-98-supple2.xlsx-GO_BP-Unnamed_1258

Paper: PMC8724844 (part 131 of 138)
